Source: Rummagene, which extracts columns of genes from supplementary tables. Genes are given as human symbols even where the study used another organism, and not in the table's order.

Genes (1275): RNASEH1, WNT5B, NPAS2, TPM1, LONP1, PAPPA2, MAGOH, FOXD1, CAP1, NSUN3, SERTAD4, RNF10, AFTPH, FHL3, MED20, SEC61G, NFATC1, CNTROB, PPP2R5E, SEC24A, LMO7, DLG1, TIMP1, GANAB, HHAT, NOP16, PCMT1, GXYLT2, PPFIA1, PRDX4, TMED10, GLUD2, UBAP1, SAMD11, NEDD1, PSMC4, ZNF460, EARS2, TMPO, PLOD3, PLXNA1, OGFOD1, SEC61A2, CDK7, KIF26B, GAN, FKBP14, PSMD11, ARK2N, PRICKLE1, ABHD10, BYSL, UQCRC1, TMEM59, MICAL2, RPAIN, PDCD5, ADM2, POMT2, FADS3, MYDGF, LDHA, FAM177A1, SMIM13, RASGRF2, PAFAH1B2, COQ10B, LMLN, IGF1, HYOU1, DR1, B4GALT7, ADCY7, UBE2K, KLF7, HSP90B1, PSME4, TEAD1, LRP8, BTF3L4, GLRX2, ATP6V1G1, CALHM5, MMADHC, DCK, SEC63, PDCL3, ZNF561, HNRNPAB, SRPX2, ARIH2, EXOSC5, RSL24D1, PCK2, WAPL, ACTR2, ME1, PFDN1, CCN2, ZKSCAN5, AFG3L2, C2CD3, IVNS1ABP, XBP1, KIAA1958, KCTD5, TES, RCN3, BAK1, BMPR1A, CLPP, FIBCD1, TET3, NFE2L1, CREB3L2, SLC22A23, CDH2, CBL, SRPRB, EPRS1, SEPTIN2, REXO2, CTH, SNX24, SMCO4, ASIC2, FBXL22, NUP58, PYROXD1, HAPLN1, AMMECR1, PMEPA1, ACTN1, NUDCD2, PGGT1B, RPS14, ULBP2, DCUN1D5, ADGRG2, RCL1, B4GALT1, RPL4, SNAI1, COX20, MED14, NRBF2, IGFBP7, B4GALT4, PNMA1, GREB1L, SARAF, RAB1A, KANK4, STK38L, POLG, PAICS, OSBPL6, PLAA, RYR2, SLC25A13, LGMN, LSM8, SHOC2, RBBP8, YEATS4, KCTD11, CCDC167, BLOC1S2, IFT56, INPP5F, LIG3, ZFHX2, MRPL1, SEC24D, AMACR, GTF2H3, RTKN2, COMMD2, TSN, YKT6, CCT4, BNIP1, MANF, PLOD2, XPO5, GPKOW, RABGGTB, WSB2, EDEM3, ARHGEF2, NKIRAS2, RPGRIP1L, NRAS, CHSY3, MYO1E, ANXA5, BMP1, ALG2, RTN3, COL4A2, TUFT1, TARS1, MGAT2, BBOF1, SQLE, COA4, RPL24, RALA, PFDN6, POLR1G, ACLY, SOX6, RNF121, OSTM1, SPPL2A, ZNF804A, GOT1, SETD3, FSAF1, PIM1, ARF4, AGTRAP, PTBP3, VAPA, OLFM2, DICER1, WDFY2, EIF3M, SRPRA, HMGXB3, TMEM106A, ANXA3, AP1G1, EIF5, HAX1, HDIP1, ASPN, TAB2, C5orf15, NDEL1, CXXC5, LARS1, SLC35F6, SLC7A6, FAM169A, HDLBP, DDIT3, ANKRD11, UBTD2, XYLT1, BLTP2, ALDH1L2, ARL4D, DOCK9, CCPG1, MORF4L2, MIEF1, SPSB1, ADNP2, CILP2, CNN3, PYCR1, PPIH, RAI14, IL1RAP, STX18, DDIT4, ANXA2, FOXP4, ARHGAP31, SLC3A2, BLTP3A, IBTK, ACVR1, TFRC, SLC16A1, THBS1, TP53I13, SKIL, HES6, RPS18, ADAM12, RTCA, UCHL1, INSIG1, ARMC6, MSRB3, RRP9, RFLNB, THY1, TNFRSF12A, TM6SF1, NTMT1, ISOC2, CES1, SERPINE2, PDLIM7, CLIC4, UBE2D2, KLHL7, UBE2V2, ZNF365, GCLM, EEF1AKMT2, SHQ1, PLXDC2, MEX3C, SNF8, VASP, C6orf62, CAAP1, MYL9, TTC13, HM13, TEX2, KLHL28, REEP4, CALM2, FAR1, EXOSC8, RELL1, XRCC4, DNAJB4, ALPK2, PIK3R6, GRB10, GFM1, NALCN, IFRD1, PLCB4, NCKAP5L, FAM204A, CERS5, CRABP2, ARFGAP3, GCC1, SELENOM, GORASP2, MAPRE1, GLS, TRIM24, SEC61B, MTDH, SERPINE1, ENOPH1, SORBS1, FAM241A, ATP6V1E2, COL1A1, GOLT1B, NOX4, RLIM, TM9SF3, DPY19L1, HNRNPDL, UFM1, ETV5, CANX, HSD17B12, LIMS1, PHLDB1, RIOK2, CDKN2B, METTL2B, LIMS2, MAST2, JTB, PRDX6, CSNK1A1L, COL8A2, HACD1, NUP210L, ZNF770, FKBP2, GADD45B, CHPF, SCRG1, RNF217, COG5, TASOR2, MRPL24, COPA, PRADC1, RHOA, PPP2R2D, TERF2IP, MYO1H, TSTD2, FAM3C, PRR5L, PKD1, STX16, DTD1, RASL11B, VMP1, RPL26L1, PROSER1, SPCS3, LCA5L, UTP11, ITGA11, COL5A2, UBE2A, SESN2, PPP1R12A, COPS7A, MRC2, MAPK8, NDUFB9, KCNH1, PSMG1, ARL10, TGFBI, AP4E1, HMGCR, CAMK1D, OSBPL10, MEOX1, LRRC8A, HDAC6, SIKE1, GNB4, APAF1, DCUN1D4, STX2, ATP10A, TMED9, FKBP3, SYNCRIP, EZH2, TSPAN2, SEMA7A, HTT, ASCC2, CELF1, GMCL1, COL8A1, GRPEL2, CCNB1IP1, PLOD1, UFL1, FAP, CNN1, TRNT1, MARS1, SCFD1, STT3A, EIF3B, SSBP1, KPNA3, TMEM126A, LDB3, TNFRSF10D, FNTB, COL11A1, NDUFAF4, GRIP1, SLC39A9, UBA2, DYNLT3, MDFI, HNRNPH1, FARSB, MPST, HOMER1, CDC42EP3, ZFYVE9, ZNF213, DNAJC1, PAG1, AKT3, RNF11, TFEC, CUL1, NIBAN1, TXNDC9, FNDC3B, NKAPD1, NME1, S100A16, CALCOCO2, PRKAR2A, WDR41, MAMDC2, EXOSC6, KPNA4, EIF4G2, XIAP, UGGT2, GLT8D2, SPHK1, SGCG, GALNT10, ACACA, RDX, ARHGAP32, ARL13B, PRKAA1, POLR3H, RAB2A, ERLEC1, NBAS, XAF1, SYBU, MLLT11, SLC35D1, UBE2J1, RRP15, SLC26A2, MAP7D1, ID4, ATP6V1D, LOXL3, SMYD2, UGDH, UBE2M, GFPT1, CCNJ, P4HA2, MCU, PRRC1, SMAD7, ETV6, PTPN4, EIF4E2, TAPT1, ADAM19, OAT, IMPACT, TACC3, FOXS1, VDR, ALKBH1, DESI1, PRCC, EIF4EBP1, DDX55, QRSL1, ICE1, TMBIM6, BCAT1, SERBP1, ATP13A2, MUS81, COL1A2, NIPA2, C11orf24, CAVIN1, HMBOX1, COL4A1, TENT4A, DCLK2, RRP1B, TMEM263, TGIF2, IKBIP, SEL1L, TCF4, SDC1, C16orf46, ITGA9, KCNG1, SHLD2, C5orf24, PSMD14, TNFAIP1, PODNL1, RNF150, ULBP1, MICOS13, LRFN1, NPW, NUCB2, LRP12, CEBPG, GOLIM4, ZNF592, MAIP1, CSPG4, AKTIP, PTEN, EEF1E1, KMT5A, FAM229B, NUAK1, PAWR, TRMU, SLC27A4, METTL26, PDCD2, TSR3, EBNA1BP2, SPARC, PANK3, JMJD6, PRSS23, COL16A1, PLS3, GTPBP2, MB21D2, CDK6, ITPR1, GTF2E2, MAP3K2, SLC71A1, ALDH1B1, GPBP1L1, LMCD1, ZCCHC8, YARS1, KLHDC7B, GNPNAT1, RRN3, SEC61A1, AHCYL1, GABARAPL2, ZCCHC7, C1orf122, SLC10A3, DDX21, TDG, DNAJB14, ZNF281, SCUBE3, GPT2, IFRD2, YME1L1, MYOCD, LOC102724200, SLC52A2, TXNDC12, ERGIC2, STT3B, NEGR1, CTHRC1, SPTLC2, SLC4A2, PDHB, SYNE1, AGPAT4, KRT7, NAT14, KLHL2, ACSM4, COL6A3, YWHAZ, CAP2, LOXL2, PDIA4, HMCN1, ARHGEF40, CSNK2A2, RYBP, SSR3, KIF3C, BLMH, KCMF1, COG3, SC5D, SNRPC, C12orf57, RAP1GDS1, KATNBL1, CKAP4, FHIP2A, SERPINH1, TMEM213, SEC23A, CEP76, AGPS, PDLIM4, LPGAT1, SMU1, DCAF12, TMA16, FNDC3A, CCT5, ANKRD44, SEMA3C, CLCN5, CLIC3, SEPHS2, RSU1, ERCC8, KLHL15, METTL4, ATPSCKMT, EIF3J, ARL4A, MIMS1, TSG101, P4HA1, DUSP22, ITPRIPL2, CEMIP2, CARS1, WDR46, ME2, PDIA6, NCOA7, ADSS2, SURF6, NAV3, C1QTNF3, RCC1L, PWP1, DTD2, PDE4D, MAMDC4, SPDL1, PSMB3, PAPSS1, NUP107, MTHFD1L, DCUN1D3, LMAN1, ASNS, DACT1, TRIM62, PLK3, IGFBP3, SHMT2, R3HDM1, CDC25C, PDGFA, PLEKHB2, KRT81, SCMH1, DHX16, ALKBH8, NOL10, EEIG1, STARD4, SEC14L2, SPIRE1, SEC14L1, TRAP1, PCCB, SCX, AP2M1, LTB4R, GLIPR2, SERAC1, CCDC6, RUSC2, CCZ1B, G3BP1, USO1, COPB1, C22orf39, KCNT2, GTF2A2, LRRC59, TMEM38B, C8orf48, NOP58, PPP1R13L, SYTL5, ADO, LIMA1, KDM4B, BOP1, GRB2, ZFAND3, CHAC1, ANKLE2, KANSL2, ARHGAP9, VTI1B, SLC17A9, DNAL1, GATA6, ALDH18A1, RPN2, DNAJB9, TRPS1, PSPH, TUBB2B, SBDS, GGCT, P3H4, SIAH2, LIMK2, C8orf34, GLI1, TMEM268, ANOS1, NFKBIZ, TMEM165, GLRX3, ENTPD7, TAF9, PLXNA2, SSR1, MXD1, ARVCF, PELO, CMSS1, APBB2, CTIF, DPYSL3, IFT20, SLC38A1, ODC1, PIN1, VAMP7, SH3RF3, VBP1, GHITM, MACO1, UVRAG, MED21, GNB1, CSRNP1, PSMA3, EXOSC9, PARVA, PXDC1, RNF41, FBXO7, ATXN1, PRMT6, HAPSTR1, SLC39A14, IARS1, ACVR2A, LARP4B, CDC42SE2, ERCC2, CCNA2, P3H1, SDC2, RUNX1, LIF, ABL1, NADK2, EIF2S2, PTAR1, NXPH4, MTF1, TMEM33, PFN1, CAPZB, SDHB, DDX49, VEGFA, PXDN, SRM, CDR2L, ERRFI1, ZCWPW2, DCBLD1, INSIG2, NDUFA8, FLNC, SCAMP2, ENO1, CRLF1, COA7, NOL7, SERINC5, STARD7, KARS1, SORBS2, MATN3, KCNU1, SMYD3, PSMA5, SLC9A1, GPX8, ECE2, SLC2A13, POLR3E, MOGAT2, TAF1D, VCAN, SCN9A, TMCO1, GOLGA2, NRG1, HSPA5, CAV2, EIF1AX, ATP6V0A2, MED13, ZNF668, RASAL2, DSE, GALNT2, INTU, EEF1B2, SLC25A32, YWHAG, KDELR2, YOD1, ACTA2, ZNF682, LTN1, HERPUD1, AMMECR1L, GLI2, MEX3B, SRA1, TSC22D3, COPS3, BMPR2, DNAJC10, RMND5A, BGN, BCOR, NSF, SMG9, GFUS, RPS6KB1, FAF2, DERL1, YIPF5, HBEGF, ERN1, ACP1, METTL1, GJA1, ADPRS, ATAD3A, COL3A1, GMPPA, ADAMTS6, POLR2K, RHEB, FITM2, ELAPOR1, CHD7, MPHOSPH10, AZIN2, SLC7A5, PTPDC1, CLTCL1, GAS7, UBE3C, EMC7, MTMR2, MTMR6, PDGFRB, RAP2C, TTC39B, NACC2, EPHB2, PRG4, TLE4, AEBP1, CSRP2, OGT, BHLHE40, ENC1, SFXN4, PDGFC, SLC1A4, ITGA5, SCAF1, AVEN, RANBP1, KLHDC10, POU2F2, RAB39B, ERCC4, CYCS, CDC42SE1, TENT5A, COL7A1, IFNGR1, FERRY3, ZDHHC18, DENND1B, CRB1, SLC31A1, MTX2, FBN1, RPS6, RAB18, ATAD1, FSTL1, FGF2, NT5DC2, SURF4, USP38, PDIA5, SLC46A3, MTHFD2L, GNA13, TMX1, MTHFD2, RWDD2A, C8orf76, GDI2, CHMP2B, SYVN1, STOML1, NEDD9, CRLS1, PYGO2, CNOT6L, PAFAH1B1, NDUFAF2, SGPL1, MYL12A, UNC5D, CHORDC1, GTF3C6, TRAF3, EDIL3, PPP3CA, ARPP19, ZNF362, AGA, ARSB, TGFB2, CYC1, TNFAIP6, ASPHD1, TAF13, C1orf52, DYRK2, TUBB6, BMAL1, CMKLR2, TCF3, LATS1, AGPAT5, SPECC1, TNS1, PPP1R14B, ANKRD52, AFF3, CHST3, ITGB1, PSAT1, ETF1, CGAS, ADK, P4HA3, PCDH1, MRRF, PDCD11, AOPEP, ATOSB, POLR3B, COX7A2L, SEPTIN6, UBQLN1, MRPL47, SNRPG, INO80E, CBFB, RTRAF, GLOD4, FLNA, P4HB, MIA2, ALKBH5, ASPHD2, KIF21A, CISD2, MPZL1, MRPL4, TRIB3, RHBDD3, ADAMTS10, RBP1, BUD31, MBD1, SELENOS, SNX30, SGPP1, KLC1, RPS6KC1, PLEKHA3, GMNN, FZD8, NREP, INHBE, TBL2, FNIP2, CHLSN, TNNT2, NNMT, CSNK2A1, AMIGO2, RAB10, FTSJ1, RHOB, SELENOF, MBNL1, HSPB1, ATP6V1E1, GRK6, FRMD6, UBP1, UCK2, GSK3B, MRAS, ARL5B, ARF1, PRELID1, PDIA3, UAP1, MCAT, ITGBL1, SGTB, DYNLL1, ZNF821, MRPL54, SLC7A1, SFRP4, SH3PXD2A, ZBTB8B, UQCC4, MTFR1, PRICKLE2, TMEM87B, GOPC, SRF, MYH9, SLC41A2, STRN3, PRKAB2, CDC42EP1, SLC41A1, DPT, FLNB, DLC1, PGM3, TGFB1, NDUFA12, PGAP1, ELP4, BBS7, DNAJB11, TMEM185B, FKBP9, COL5A1, EXOC5, MEGF6, YIF1A, ATP5F1E, ABCE1, MED31, VPS36, MAPK6, KHNYN, SLC35A2, HSPA13, TMC7, SLC16A2, UNC5B, SCAF11, MED8, UBE3A, SRP19, RPL38, PRDM1, KSR1, XPOT, EGR2, ACTR3, PHGDH, SEC23B, ERBIN, HSPA9, ELP3, SERP1, TXNDC5, PIGB, LMBRD2, NEK7, CRY1, TRAF5, ZNF550, TUBE1, NTM, RNF139, TMED7, CTPS1, SRP54, COXFA4, ANKRD40, SAR1A, SPOCK1, ZDHHC20, LOX, ZNF41, CMC2, METAP1, MTFP1, TTC9C, RNF181, FSTL3, HINT3, PDLIM5, NR1H2, PPIB, SLC7A11, GMPPB, PAQR3, FKBP11, RNF6, MICALL1, JUNB, MEAK7, IL11, GNL2, USB1, CCNY, CMPK1, NUP42, KLF10, GID8, PPP4R2, SLC33A1, GARS1, AXL, DAZAP1, MRPS35, SLC35B1, MYBBP1A, POGLUT2, NPR3, SARS1, CHFR, COP1, TMEM59L, INHBA, EMC1, JPH2, NARS1, RPN1, MYL6, GBP1, TRAM2, MRPL19, FAM216A, IL21R, CALD1, KDELR3, ACOX3, UGGT1, GFPT2, DYRK4, THBS2, SEL1L3, CPEB4, ELN, TBC1D10A, ZNF35, TM9SF2, KLHL42, TMEM167A, SLC12A2, SYT7, KLF16, TLNRD1, DNAJC12, YRDC, SSPN, PIGH, TRUB1, H4C3, CHIC2, LMO4, TTC27, ACADL, TAGLN, PPP1R15B, OSTC, FERMT2, TCEA1
Column: jciinsight-8-167566-s084.xlsx-RNA-Up-RNAs_that_were_increased_in_the_TGF-β1_treated_samples_p_0_05_t-test_TGF-β1_Control_ratio_1_n_1436
Caption: Supplemental data set 2

Genes (1356): KMT2C, SLC35D2, ZKSCAN8, GPSM2, SIPA1L2, ACADSB, COL18A1, TENM4, GPR146, LRRK1, ZNF43, CERK, BMERB1, HEXIM1, ARL15, SMARCA2, TLR3, ATP2B4, RBPMS, KIF20B, UNG, PML, VAMP2, RESF1, CDK5RAP3, CCDC68, MXI1, PCED1A, POLR3GL, NFKB2, QARS1, AK1, VAT1L, CTNNAL1, F2RL2, PNRC1, GAB1, CCDC146, VASH2, CDC42EP2, DRC9, CUL9, HRH1, ARHGEF6, CEP70, IFI16, ARHGAP42, TCEAL7, TRIM5, MAP7D3, SLC38A4, RNASE4, SPNS1, ARSD, ARHGAP35, ANKRD35, SYNGR3, SERPING1, ZBTB3, CFAP70, NTPCR, LRRC20, ZNF708, FIP1L1, RUFY3, SLC43A3, HADHB, METTL6, IRS1, CCDC9B, TPP1, PLAAT4, PIK3R1, FHOD3, LDB2, PNKP, PDGFRA, NCKAP5, TNIP1, CTR9, STX10, LPAR1, MROH6, TFIP11, TAFAZZIN, OGFRL1, SLU7, S100A3, GFOD1, KIAA1217, AKR7A3, RFX7, DENND2A, KCTD12, PARP4, CENPC, RAD50, PLSCR1, MR1, LIMD1, PSMB9, BTN3A1, APH1B, REV3L, PLK2, CAVIN2, NDE1, SFRP1, PHYH, ZNF608, LAMA4, ITGB8, PEG10, TTLL3, ADAMTS15, ANKRD10, TNFAIP8, PSME1, OSBPL7, HSPA1B, KLHDC8B, DENND6B, GGT7, MPZ, NHS, SNN, METTL13, ZNF341, SMIM10, CFAP263, SELENOP, GLI4, MRPL53, UQCC1, MAOA, IRAG2, MEIS2, CASC3, F10, PROCA1, PHF19, RNF213, ABCC4, CEP250, IGFBP6, NSD3, CTCF, CLSPN, CDK19, HACD4, IL17RE, FOSL2, SRSF5, SAP30, PARP14, BCL2L11, MDK, OFD1, ADGRA3, SLC9A8, IFITM2, THRB, ZNFX1, CCDC191, SIK2, CCL2, PIK3R2, CEP126, FOSL1, COL24A1, F2R, CUL4B, SMARCD2, DIAPH2, ANKS1A, PLIN2, LGALS1, TENT5C, MEGF9, UTRN, ZNF471, RTKN, VPS13B, ZNF883, HTR2B, GPX4, AKR1C1, LACC1, ECE1, RAB11FIP3, UGCG, PRDM8, IL31RA, RBMX2, CENPM, SCAI, FLOT1, ELK1, WDR19, SFMBT2, PGAP4, CD109, FAM32A, TMEM140, GSTK1, DGKE, SAP18, HELZ2, RABL2A, N4BP2, PXMP2, MTURN, CIC, CRYBG3, DNAJB2, TFAP4, ANKHD1-EIF4EBP3, TOP2A, TNRC6B, ECHDC2, SLC25A27, SEMA3A, CRISPLD1, FAH, MIMS2, FAM180A, MAPK8IP3, FYCO1, LRRK2, DHTKD1, MTFR1L, DCBLD2, GNB5, ARL4C, FLOT2, STRIP2, FAHD2B, TAF3, CFB, PRC1, RRAS, DAXX, PCYT2, RNF135, RIDA, CLCN3, NEK6, ZNF10, OSBPL8, TXNIP, SDR39U1, LUC7L3, SULF2, SEC31B, STMN1, TOP1, MTARC1, C20orf96, FNDC4, BOD1L1, FKBP1B, GLUL, CIBAR1, MITF, HSPB2, MMS22L, SUMF1, FAM171B, C1orf21, SPIN2B, JUND, PDK4, TMEM192, IL10RB, APOBEC3C, TMOD1, TTC14, FMNL2, NR1H3, DNAJC9, STX1B, CEND1, MED28, CBR3, C8orf82, NFIL3, LRRC58, KCTD3, OXA1L, TRIR, ACYP1, QPRT, SGIP1, BMP2K, CITED2, DDX60, FBXO44, TSPYL1, ARMCX1, POC1A, CDCA7L, KMT2A, RBM43, KYAT3, GPRASP1, MOB3C, GCAT, PLEKHA6, SNAPC2, UBE4B, ACO1, BCAS3, SSTR1, NRM, CEBPD, SMAD3, ARHGAP29, UBE2L6, ITSN2, DYNC1I2, SERP2, FKBPL, PTCD1, GAMT, GK, GRIN2A, HCN3, ABRAXAS1, VEGFB, EML1, BACH2, ADGRL2, KLF9, WASHC2C, PRKAR1B, NTNG2, DZIP3, ANGPTL2, MNT, CHADL, DUSP10, CILK1, ZNF326, ROR1, MTHFR, LRRC37B, CYB5B, TSLIG2, VWA5A, LIFR, CHPT1, VEZF1, DCLRE1C, PARP15, SCN2A, THOC2, ZNF629, TRIM8, SERPINB1, SAT1, ZNF618, DNAI4, FOXRED2, BCL9L, GJC1, ARMH1, GLCE, CXCL12, KRIT1, MINK1, OMA1, BDKRB2, RELB, PDE3B, CTSK, IMP3, B4GAT1, MT2A, CENPE, VPS18, C3, OLFML1, EXD3, NSL1, ROCK2, ZNF33B, DVL2, TCEA3, C9orf85, STAMBPL1, EML3, C1RL, MAMSTR, NXF1, HDAC10, SDK1, TBC1D4, FOXO4, ANKMY2, MRE11, SELENBP1, MANSC1, SIX1, SNX33, TAOK3, ZNF655, HOXB3, EHMT2, PYCARD, CNBP, CYB5D2, GSTO1, HFE, RING1, TXLNB, GGA2, CYP3A7, LHPP, PPARA, NDRG4, MTERF1, PASK, HOXB4, ZFP30, ZBTB20, SYCP2, MKRN1, FGD4, USP53, GALNT5, PCNX4, CTSF, GAS2L3, SAXO4, SNCG, HSPB6, PCCA, TMTC1, DOCK4, RANBP3, ACACB, ZNF425, ZNF653, PSMB8, SLC13A4, ZNF480, GNG7, MTUS1, TSC1, CCDC30, STING1, CBLN3, SNAPC5, ARID4B, IFNAR1, PRKD2, ARMH4, RAB3A, GIGYF1, AASS, CLEC2B, RRAS2, SWT1, PRELP, TM4SF1, AK3, PIAS2, CTSA, MTSS1, LY6E, GUCY1A1, EVA1C, ETS2, PCLAF, DNAAF9, ARHGAP12, MYO6, SH3BGRL3, AR, KIF13A, TSC2, SRGAP1, ZSCAN23, PKIG, ZC3H13, CPNE8, MAN2C1, CPNE3, KDSR, PPM1M, DCLK1, ADAMTS5, ZNF33A, SLITRK6, MT1X, CHD6, PAM, BAG4, MMD, CENPH, TBC1D5, SOCS2, PAFAH1B3, MGST3, ZNF418, KATNAL2, SLC45A1, MPHOSPH8, RAB29, CREB5, IGSF10, SLC7A14, MSX2, CCDC88A, PDE5A, CCNG1, L3MBTL1, EFHC2, TMEM18, ADSS1, VPS41, RRAGC, SP110, RAB13, YPEL3, IKBKB, KLHL24, NPEPPS, EEF2, HERC3, DDR1, CAMK2D, PLCD4, ZNF540, TMBIM1, PDP1, TLE1, COL4A5, SOX12, KCND2, SERPINB9, MLLT10, TOX, CNKSR3, PTBP2, DNALI1, DRAXIN, ARL6IP5, SLC9A9, RGCC, FLACC1, DLG4, CHURC1, SASH1, CLCN6, ZNF197, RAPGEF5, APOL3, H2AC6, IFT38, ACCS, NAGS, SYTL2, TGFBR2, ADCK1, MTCL2, TRANK1, LARGE1, FAM217B, PLEKHA5, CDCP1, EID1, CUEDC2, RBL2, FRZB, TP53INP1, EXOC6B, TAFA2, MFSD6, MOV10, ZNF862, RFX8, WDR11, TTC28, CUTA, TRAPPC6A, PERP, EMC10, BAG2, LIN52, SLC27A3, ZFAND5, CTBP2, ZNF560, THAP2, VPS9D1, MON1B, ADRA1D, ZNF638, AMPD3, C11orf68, SIAE, SAMHD1, NFIA, SPG7, PPIG, ACAT1, NUMBL, B4GALT6, VAMP4, PAQR8, GRIA1, IL1R1, TRIM25, SCRN1, TRERF1, CYP2S1, AKAP12, SIGIRR, BLTP1, CTDSP1, SPATA9, NSMF, ZFC3H1, KAT2B, LPAR4, RFFL, DYNLL2, UBA7, ADH5, ACSL4, ATP5MGL, MEF2C, A2M, MAN1C1, CAB39, FAM131B, APOL1, DNAAF11, PLPP2, CWF19L2, MYCBP2, HECTD1, XRCC2, SPR, ING1, MEPCE, GPD2, KMT2E, DCAF17, C14orf93, RIPK1, IGBP1, CHAF1A, ATN1, CACNB3, MATN2, EPHX1, ARHGAP28, RNF24, CLCA2, FES, DGLUCY, SH3D19, LYST, AKAP13, TNRC6A, ZNF397, CSTPP1, LSS, YPEL4, DTX3L, MED29, SLC7A8, HELLS, DEK, TRPA1, TLE5, SLC25A29, ARMC2, RAB7B, RUBCNL, SOBP, ING4, NINL, NAB1, NFS1, ADAMTSL4, REC8, CDCA3, CCND1, NEURL1B, ACBD6, CPT1A, BTG1, KIF1C, SGSM2, RALGDS, RAB11FIP1, PCOLCE, IQGAP3, POLE, ARHGEF5, BDH2, SLC6A16, CRYL1, FGL2, MATR3, COA5, AGFG2, OGFR, SHFL, PPP2R1B, HOXB5, KIFC2, CCDC102B, C12orf76, AFF2, ADAMTS1, CD46, CCBE1, PPARG, TANC1, IFT74, DGKH, ARID5B, DNMT3B, NATD1, SCN1B, INPP1, TLCD2, TBC1D8, GCC2, NEK1, CREB3L4, C1QTNF6, R3HCC1L, ISYNA1, ABTB1, HMGN3, ANXA11, TYMS, GRK5, DDB2, WDR6, IMPA2, KANK2, SATB1, SMPD1, SYNE2, MAPK12, PLSCR4, CEP162, SEPTIN9, NUDT3, TMEM91, ACP3, ZCCHC24, TRIM47, SPRY1, PIGT, SNX6, ERMP1, CA11, TBXAS1, ARGLU1, MCM7, OSBPL1A, CCNL2, CD44, ASPM, IRF2, FAXDC2, IGFBP4, TAPBP, SYNE3, CZIB, TADA2A, BTG2, MAN2A2, STX17, ANGEL2, JAK1, DENND2D, RALGPS2, ODF2L, GPX1, PSME2, KITLG, GLI3, ACSS2, HYLS1, RGS12, B3GALT4, KANSL1L, ZFP36, SLC25A45, TJP2, SOX5, ZNF32, CKS2, AKR1C3, LTBR, LRIG1, RILP, USP33, PBLD, PAPPA, PPL, NKTR, STOM, JADE2, SLC38A6, ANTXR2, SMARCC2, ZFYVE1, FAM184A, DEPP1, SLC13A3, PLEKHA4, PAQR7, ATP9A, HMGA1, IFT140, CARD16, SOD3, MKLN1, ADH1B, CPED1, AK9, TMCO4, PCDHB13, HUNK, MSI2, ELF2, ALDH6A1, ABCA7, VSIG10, TBC1D32, TMEM50B, RHBDL1, PMVK, GTSE1, MTMR4, CCDC69, CC2D2A, OPHN1, AK5, KIF11, PRRT3, CPM, GREM2, NABP1, PRRT1, TRIM69, CNTN3, PHF3, TMTC4, MAP4K4, PRDX2, ETV1, ATRX, ENOX1, TBX4, FHOD1, DCTN2, PPCS, DCHS1, LGALS8, PLXNC1, ANKRD36, HPS1, TRIM44, CAST, CBX7, FCGRT, BNC2, HPCAL1, GDE1, RGN, LAYN, GPR37, PDE7B, RAB38, MTSS2, LEPR, CENPF, C9orf72, ZMAT3, RGS20, ADARB1, STUB1, CERS2, P2RX4, KIAA1586, NFATC2IP, FOXF1, TBC1D13, DNASE1, MAST4, PTGIR, SAT2, MAPRE2, RXRA, PGAP3, XPA, DAAM1, MAFF, CARF, PFDN5, TNFRSF14, NOVA1, SCG5, NUDT16, RPS6KA5, TNFRSF11B, SACS, ELL2, HOOK2, NFKBIL1, NPC2, KRABD5, PTPRS, PSEN2, FAM13C, RARRES1, SESTD1, MAPK7, ALCAM, BRD10, UBE2E3, EEF1AKMT1, NSA2, LMBR1L, CDH4, ARRB1, CLIP3, CEP68, IL6R, TBCK, COG4, DOCK11, S1PR3, RNF141, CLDN11, PRKAR2B, EXT1, COLEC12, CAPNS1, CD47, ATPAF1, PPP2R5D, VPS4B, ARHGAP18, PLIN3, SPATA6, GYPC, GGN, OSBPL5, PITPNM2, SLC35A4, PNMA6A, ZNF792, DYNC2H1, NCAM2, CELF2, ZNF83, PLEKHG2, FXYD1, TRMT1L, TMT1A, PFKM, DNAJC4, AMDHD2, APOL2, IL20RA, ECM1, TPP2, PDE4DIP, IRF3, COL14A1, FAM186A, GNL1, S100A10, RSF1, RNASEL, IRF1, LMOD3, SPTBN4, CKB, PNKD, GINS4, THRA, HLA-E, MST1, TRIM14, SPIRE2, RSPH3, ADI1, TRAPPC14, BCL2L1, PTN, ZNF302, KCNK1, B2M, MYO18A, KDM4C, WASHC2A, FBXO32, SPATA7, RECQL5, LGR4, TGFB3, RHOBTB3, FRMD4A, STAG2, YPEL1, CTSO, ST6GALNAC4, MME, LSAMP, SLC43A2, SOAT1, IL11RA, PLD2, ABR, CEP85L, EFHC1, TNFRSF19, SAV1, PLEKHH2, ZEB2, IRAG1, PGPEP1, PHF11, SPRY4, PHLDA1, BCLAF3, ANXA4, TMEM242, HSD3B7, ZNF292, NRP1, CDH26, XPO6, RGS17, SPATA20, ENOSF1, TBX5, CREBRF, USP24, MLLT6, LARP7, XRN2, PIK3R3, GATC, TEAD2, RGS5, SP100, PLPP3, SECTM1, GALT, IL7, LRRCC1, C1R, GBP2, CEP57, STK36, ARHGAP6, RPA4, MAGI2, ESF1, FGF5, FZD7, RDH14, CD68, ZNF395, SCN4B, TMEM42, STMN3, TRMT5, MAP3K12, NFIC, DTNB, SLC9A5, PCDH18, SIX4, MMP1, HERC5, DAPK1, AGL, PLTP, VWCE, QRICH1, ZBED8L, KAT6B, BAZ2B, C14orf132, DELE1, GNAI1, NAP1L1, MAP3K5, FAM149A, PNISR, SEMA3D, CASP6, UBB, TRIM38, GALK2, DTNBP1, ZFP14, PUS7L, UBE2I, ALDH2, NTHL1, CA12, VILL, TNFRSF1B, GLCCI1, PDE1A, IL33, HSD17B11, RBM44, JRK, FBXO2, DSEL, MARVELD1, NAALADL2, ABLIM3, CLIP2, CARD8, GDF5, ERCC5, SHKBP1, SLC2A12, IFIT2, ZNF582, PYROXD2, TGFBR3, RARG, ABHD14B, PRKAG1, PRRT2, EPAS1, TRNAU1AP, CSAD, DGCR2, MYO10, ZFP62, STAT2, GPX3, SALL2, OLFML2A, CCDC125, KLHL13, TLE6, POLR2L, GM2A, TNFSF10, IQGAP2, PLAT, NISCH, MARCHF8, C11orf52, RAB11B, CDC14B, MAP1A, NEMP1, CIB2, RIPOR2, CHTF8, FAM111A, SRSF11, TCEANC, CAMK2N1, CEP350, SYTL4, H2AC11, IFFO1, CREBL2, NT5DC1, CFAP54, PARP3, EPB41L1, FHL1, SAMD5, PHYHD1, PNPLA2, NMB, FILIP1, POLD3, ZNF84, ALDH3B1, ARID4A, GALM, NBR1, TMEM158, PHIP, EPOR, MIPEP, RNF38, SOX4, C1S, PLA2G15, CCDC14, UPF3B, RAI2, NYNRIN, DIRAS3, SPATA1, IFITM3, NEDD4L, SESN3, PTPRA, CCN3, CASP1, B3GALNT1, CCNI, PIK3IP1, RHBDF1, MATCAP2, TCF7L1, BRD2, HS6ST1, HSP90AA1, S1PR1, POLN, STK16, CFLAR, DTWD1, PLXNB1, ASPA, TOPORS, SKA2, CNTLN, STON1, ZFTA, CABIN1, ITPKB, PTGR3, MAFB, MTARC2, ZCCHC4, TOB1, TAPBPL, NR2F1, BCAM, MAP2K3, NEK3, PNRC2, FBXO31, AHRR, CARD6, TBL1X, NAV2, COQ8A, GAL3ST4, PTGR1, ARLN, KMT2B, TRAPPC1, NCDN, RPS6KA2, ABHD17C, AGAP3, RITA1, GPR176, SSX2IP, RIN1, LCORL, TUBG2, TIA1, GUCY1B1, ECI2, GDF11, SLC67A1, IKBKE, KLF6, PRKG1, CDC25B, SPARCL1, KRR1, OMG, FXR1, ARL14EP, GRK3, RNF220, EZH1, TARS3, MTFMT, RAB34, FTL, HIPK2, BFSP1, PELP1, METTL9, TBX2, IER5, WLS, SNX2, TPPP3, ADM, HSBP1L1, MGLL, COL4A6, VIM, RCAN2, PARP9, ANKRD12, ANO1, SNTB1, CD302, MBNL3, BTN3A3, ALAD, SEMA5A, SMIM1, STK4, RASSF5, ZNF335, EGFR, FGF10, RAB3D, USF3, STAT6, ST13, MICU1, MCC, ARB2A, ERICH1, ST8SIA1, IPMK, BPTF, CTSB, FBXO22, N4BP2L1, NID1, LGALS3, GLRX, RETREG2, NR4A3, CMYA5, FAABTP, FIG4, H6PD, NFIX, OBSL1, AUH, BMP2, AHNAK, HYDIN, RUNX1T1, ZCWPW1, AP4M1, METTL8, HHEX
Column: jciinsight-8-167566-s084.xlsx-RNA-Down-RNAs_that_were_decreased_in_the_TGF-β1_treated_samples_p_0_05_t-test_TGF-β1_Control_ratio_1_n_1566
Caption: Supplemental data set 2

Genes (6): PUM1, TJAP1, ARSA, SP1, STX6, TRA2A
Column: jciinsight-8-167566-s089.xlsx-Group_22-Unnamed_1; jciinsight-8-167566-s089.xlsx-Group_22-Unnamed_2
Caption: Supplemental data set 7

Genes (5): CPM, ALDH2, LAMA4, GPD2, CASP1
Column: jciinsight-8-167566-s089.xlsx-Group_25-Unnamed_1; jciinsight-8-167566-s089.xlsx-Group_25-Unnamed_2
Caption: Supplemental data set 7

Genes (6): AK5, PNKP, GBP2, QPRT, CD109, FOSL2
Column: jciinsight-8-167566-s089.xlsx-Group_26-Unnamed_1; jciinsight-8-167566-s089.xlsx-Group_26-Unnamed_2
Caption: Supplemental data set 7

Genes (6): FCGRT, COL18A1, SELENBP1, IRAG1, C1S, FHL1
Column: jciinsight-8-167566-s089.xlsx-Group_27-Unnamed_1; jciinsight-8-167566-s089.xlsx-Group_27-Unnamed_2
Caption: Supplemental data set 7

Genes (1098): EIF4A2, ENPP1, SMARCA2, TKT, PLCB3, STUB1, SP100, EPHB2, ACOT13, SYF2, PRDX4, TCF12, NUDT21, ACYP1, ZMYM4, MNS1, ZNF524, SLC3A2, TMEM143, AIP, ETHE1, TIMCC, MIA3, SERPING1, SSRP1, AKR1C3, RNASET2, SPIN1, ANP32B, DEK, GMPR2, PSMC5, RARRES2, SCFD1, LETM1, MAP2K3, STIP1, CDC34, ANO10, DENND2B, NEGR1, CSDC2, MOB1A, TMED4, HDLBP, CSDE1, LRRFIP1, LDB2, DCTN4, RAB21, PHF3, DDX21, TUBB3, PPIB, SLC35F6, LDHA, NIT2, TNS1, FKBP5, FOXS1, ANP32A, NUCB2, GRB2, EIF3K, ZRANB1, PLIN3, SH3GLB1, PYGL, CCDC159, NELFE, EIF4B, NASP, KPNB1, ALDH2, NBEAL1, CALR, CISD2, LTBP4, SEC62, NEXN, IFT38, TWF2, C1orf21, DIAPH2, JPH2, CLINT1, ZNF451, DDRGK1, CLASRP, APP, CCT8, CKAP4, G3BP1, GPR107, MMUT, CTSD, MVD, RBM10, SNRPA, PLOD3, SPARC, ALCAM, SERPINE2, DNAJC7, HES4, MCL1, MPC2, PTS, IFI16, CILK1, SLC35G2, ARL3, LYPLAL1, TIMP2, NUDCD1, NT5E, TNPO3, PTGES2, UTRN, ZNF780A, SCARB2, FKBP10, HDAC1, BMP4, HGH1, DYNC2I1, ARSK, USE1, PPM1G, ARIH1, PARP2, LDHB, HSPA8, PRPF19, CLSTN1, TMBIM6, CD151, IGFBP7, NUFIP1, HSPA5, BRF1, TM9SF3, ATP6V1F, YWHAE, CD44, RABEP1, P3H1, ATG14, EHMT1, ZSCAN2, ENO1, COPS2, MED25, ODF2, CYCS, PLAA, DHX30, MTHFD2, CDH13, ATP2C1, NELFCD, C1R, NUCB1, FHL3, ATP6AP2, ZSCAN25, IFI27L1, PARK7, RBMX, PLPBP, PAWR, UBE4B, DRAP1, BCL9L, TRMT2A, SCRIB, RCN3, ROM1, COMP, FAF1, MRPL38, IGBP1, BLOC1S5, KLHL9, CCT7, GATAD1, JAG1, TMF1, TJAP1, EIF2A, PLOD2, NPEPPS, GPR37, PSMB7, SYAP1, CAMK1D, SET, ARHGAP17, EIF3J, SYTL2, PALS1, LRP8, NAV3, SERINC1, PSMD2, PSMC3, DNM1L, CCNDBP1, LAMC1, CBX1, SLC25A36, RAB9A, FUT8, GOLGA4, OXA1L, IMPA1, NEDD8, CDK5RAP3, NSMAF, SNX9, MGRN1, CACNB3, GCC2, COL7A1, CAPN2, SETD7, BSG, AP4M1, SIPA1L3, CFDP1, PPP2R1B, MYO18A, PLOD1, MICAL2, CAPZB, HNRNPAB, ACLY, LMCD1, CERT1, MICOS13, FAM3C, ETFA, SAR1B, PLAC9, CRACD, WNK1, ECM1, CHMP2A, TCEAL7, RPL35, MIDEAS, CAMSAP2, NRBF2, P4HA1, RPN1, PI4K2A, VRK1, SLC60A2, SUMF1, SUSD1, PDIA6, ZFR, UGGT1, RSL1D1, SERINC3, RPL22, CARS1, PCYOX1, GPALPP1, PRKAR2A, RAB3GAP1, PUM1, GRPEL1, SECISBP2L, SPOCK1, RPS14, SAMHD1, KCNH1, TUBA1A, ACSS2, OCIAD1, CWC27, ASF1A, CHLSN, ZNF445, BTN2A2, EIF3G, ITGB1, PSAP, LRRC17, ACAT2, AHCYL1, ETV1, CNBP, HRH1, CUL2, PMPCB, EPRS1, TMEM218, CCDC85B, CITED2, PXDN, RPS20, MACROH2A1, NPM1, FBLN1, SCD, HSPA4, BASP1, SGTB, TIMM44, HLA-E, REEP5, VPS13C, ZNF638, TRIP4, ENAH, OLA1, FAM114A2, CDV3, HTRA1, EBNA1BP2, SLC75A1, CCT5, GIGYF1, RRP9, ARGLU1, HNRNPA1, YAF2, MAP3K8, ENG, FSTL1, NIPAL3, P4HA2, CNOT1, PPIH, PAICS, RBMS1, CYP1B1, VASP, EEF1D, NEU3, C6orf120, ZNF446, MRTO4, SOCS1, MAN1A1, CAP1, OLFML3, BNIP2, TMEM263, RAP1GDS1, METAP1, ACOX1, MAPK14, DUSP3, ATF4, ATG4D, EPS8, EMSY, ITGBL1, ZCCHC24, PYCR1, RBM17, HADHB, PGBD1, FGL2, RBCK1, PCOLCE, TXNIP, COL6A3, H1-4, TRIOBP, ELN, RPUSD4, SPOPL, SND1, EIF4G1, HYI, NSL1, UBE2J1, SP1, HSP90AB1, H6PD, USP7, ATP2A3, MISO1, PPP1R14B, COPS4, FAM180A, LASP1NB, SF3A2, NOSIP, CCNA2, SPRYD3, DNAJC18, TPP2, TOM1, SVIL, UNC119B, NFIL3, KIF5B, GBE1, EIF6, VDAC2, YARS1, ZNF713, P3H3, PTPN1, SCAF11, SSX2IP, IWS1, YWHAG, UBE3B, MORC4, HOXB7, CRBN, PRPF6, APLP2, TKFC, SLC2A13, ZNF776, YAP1, CCDC88A, PAF1, RHOBTB3, MAP1S, GPD2, LRRN4CL, MRPL16, SAMM50, EMC7, MASP1, SARS1, STRN3, LPP, DTYMK, HIBADH, SELENOK, POLR1B, MAN2B2, CEP63, RRP15, SPRED2, SLFN12, HDHD2, EXOC7, AGA, KCNAB2, PRPF40A, MVB12A, PLXDC2, TP53I3, ALDOA, POR, MMP2, COPB1, DNAJC1, TUT4, PLSCR1, MOV10, FGD4, TCEAL4, LUZP1, TBL1XR1, PES1, CMYA5, BST1, NME1, STX7, PHF20L1, FLOT1, PTN, UBE4A, THRAP3, CAPRIN1, CCDC186, MRPL55, RIMOC1, HSD17B10, RAP2A, PLK2, SUGT1, BTG2, PSMC6, FOXP2, RAD18, KLF11, ACTR2, ABHD14A, PYGB, DDX52, ANTXR2, TAGLN, CALU, ESYT1, ANGPT1, SRM, UCHL1, MDFI, RCC1, ESF1, ATP6V1E1, TARS1, FNBP1L, CCAR1, CLPX, VPS36, MYO6, FBL, ZNF570, NPTN, NPM3, GLS, NUB1, POSTN, AP3M2, RPN2, SCD5, MACO1, SERPINH1, RTRAF, DDX5, SMAP2, HOOK3, DDX23, ACP2, PRKG1, FAM114A1, H4C3, GNPAT, DKC1, DCTN3, XRCC6, BCAT1, COX7C, MSANTD4, STIM1, KTN1, ANXA7, GLRX3, PSMA6, RBM39, SQLE, IFITM3, IDI1, CORO1C, G6PD, BDP1, MRPL41, EIF2S3, LEMD2, IRF1, NDUFB9, PEA15, SRP54, BLMH, ATP6V1B2, ARSA, DCBLD1, L3MBTL3, SEC61A1, CHMP1A, KPNA3, COPE, PRELID3B, ATRX, SERPINE1, FKBP14, RAB35, MFSD1, CNN3, PGLS, ARF6, ARL2, CFL2, PRRC2A, CTSZ, ABHD6, NSDHL, USP1, TSSC4, SAP30, ZDHHC21, DNAJC13, VGLL3, MATR3, SEL1L, ARHGAP18, MRC2, HNRNPLL, MRPL11, IPO5, UBE2Z, CCDC86, ALYREF, AGPS, APLP1, AGGF1, PRDX5, JADE1, GLG1, GLT8D2, DNMT1, KRABD5, LDLR, ZCWPW1, SEC63, LPIN1, VAPA, MAMSTR, ALDH9A1, RAC3, DOCK5, CAVIN2, DNAJC3, PDCL, TAX1BP1, FAM50A, F3, SSR1, RNASEH2A, MAP7D1, EXT2, FERMT2, HNRNPDL, HSP90AA1, STRN, RAB12, UAP1, CLTA, DOT1L, DNAJA2, CBR3, JOSD1, GFPT1, UNC45A, PFKM, ATP2B4, DARS1, GPBP1, MIPEP, UBXN4, MME, PACRGL, ZEB1, ZC3HAV1, PSMA2, SEPTIN11, MDH2, LARP7, MET, KPNA1, HERC4, ILF3, STAG2, UBXN1, DUS2, BRD4, MDH1, FNDC3B, MFGE8, CNN2, CIRBP, TRAPPC3, CD46, NNMT, DDX27, NUDT11, TBC1D13, CCN1, NHERF2, METTL1, ARPC5L, PRCP, WNT5A, RAB13, MRPL19, CPT1A, DFFA, NAP1L4, TWIST1, EXOC5, ZFP90, CCT3, RDX, ARMCX1, LPCAT2, IDH1, EVA1C, BRWD3, RASA1, ITGA11, ACSL3, EDIL3, TUBB6, GPS1, KIAA1755, AP3D1, UACA, METTL8, ALDOC, COL1A2, SPART, CLU, LAMA4, RAB11B, PACSIN2, BCL2L1, CAPN7, PIDD1, MRI1, CTSA, ZMYND8, NR3C1, SLC25A32, NRP1, FYCO1, HM13, PRDX1, METTL13, CLCN7, UBL4A, CPOX, ITSN1, PLCD1, DRG1, BCHE, ECHS1, NXF1, ELOVL1, MED16, EOGT, PNPLA6, NDUFV1, P4HB, PPP2R2A, BLVRA, HEXB, CCDC47, ADAMTSL5, ATP2B1, MAT2A, OPA1, ZNF148, AP1S1, JUNB, ZYG11B, PDCD6IP, RB1CC1, MRPL46, EIF2B2, ARL6IP4, OMG, SDHAF1, LCOR, LIMA1, CLPTM1, DPY19L3, YIPF5, TMED2, UFD1, PTPN11, FXYD5, RPL32, RAI14, PSMA3, TPM4, LMAN1, DYNC1LI2, ANXA2, IER3, HBS1L, CLEC3B, CUL1, ALKBH7, GPSM1, PPP6R3, RIDA, ATL3, STK4, TFAM, CLIP2, REPS1, TRA2A, PWP1, ECE1, WDR13, OS9, MRPL37, TUBB, INO80B, SH3GL1, EEF1G, ADH5, APPL1, STAU1, PSME3, PELP1, SIPA1L2, TIPRL, REXO4, RARRES1, NTM, RASIP1, NFIC, DHX36, TPM1, SCAF1, MKRN2, ADPRS, GLUD1, YWHAH, C1orf54, FASTKD4, LGALS1, ZNF350, RECQL, CDC37, RPS5, PPFIA1, RPS6, ALDH7A1, CASP1, LDOC1, RPS4X, UBE2V1, ZNF197, LSAMP, ASTE1, ALDH18A1, NDUFA10, GDF5, SQSTM1, SEC31A, OPTN, SERBP1, CYB5R2, ARHGAP1, ACTA2, DPYSL3, VAPB, CTIF, MTERF1, DYM, ISOC2, MYL9, UBE2K, NRDC, ST6GALNAC4, CUL5, REST, PITX2, CHTF8, SLC1A4, VIM, FKBP2, PUF60, ALDH3B1, PTGES3, ECSIT, NECTIN2, UBE2E2, SSU72, RETSAT, CASP6, ARHGAP12, GALNT1, VPS4B, GDI1, CPM, AK1, PRNP, NMNAT1, YBEY, DNAJB12, CDC50A, USP22, SLAIN2, MCRIP1, KPNA6, GJA1, NKAP, TGFBI, UBE2M, NUDT4, PGAP3, ABRAXAS2, ATP5PB, SCYL1, ATP5F1A, SPECC1, ASNS, LRRC58, NSA2, PMM1, DCN, SEC24D, NIN, ST13, ANXA6, PSIP1, SLMAP, COL16A1, ZNF787, TXNL4A, RSRC1, DDX3X, HSPA9, NDUFS7, MALSU1, STX6, ARHGAP6, GCN1, MANSC1, GNS, XRCC5, ZC3H18, ARMCX3, GSN, AP2A2, ESCO1, TSC22D2, LMO7, BZW2, KANSL1L, RAB3GAP2, MTX2, SYNCRIP, RBBP4, EBF4, LGMN, SLC39A1, JAKMIP2, CAVIN1, ACOT7, MYBBP1A, AGK, DDAH2, TPRG1L, GDF15, PCYT2, XPO1, QSOX1, GOT2, SMDT1, GK, G3BP2, VDAC1, ZNF581, ACIN1, IKBIP, FDPS, NUP107, HMGCL, GSTO1, ACAP2, CTSL, SLK, ALDH1L2, NUCLEOLIN, OSTF1, PTGS1, CMPK1, LAMA1, PCK2, UPF1, OGA, BMP1, COL1A1, TASOR, SH3BP5L, NAXE, UBE2V2, TBL2, ROCK1, PKD1L3, SSB, TSEN34, SNW1, PWWP2A, TCEA1, MYO1C, GARS1, COL3A1, KAZALD1, CTNNA1, SERPINB1, METAP2, CHFR, GOPC, RANGAP1, NIBAN2, SNF8, SPAG16, F10, ZC3H15, EFR3A, TSLIG3B, SMAD1, LAMP1, EIF3B, ITGAV, TPM2, LAMP2, ITM2C, SDC2, RPL12, ISYNA1, FRMD6, ZMPSTE24, RANBP3, PDLIM4, HECTD1, ZC3H11A, CBX3, PSMD4, CDH2, MAP4K4, STING1, BGN, ARFGAP2, ISCA2, DYNC1I2, NDUFS6, DLG1, TGOLN2, VPS35, SEM1, P3H4, TMEM43, ANKRD13A, WDR43, SLC16A3, LRRC59, PSMD13, MAGED2, BORCS5, TRIP11, LIFR, FHOD1, TJP1, CCT6A, CANX, RPL27A, JPT2, SPIN2B, LMAN2, ECHDC1, SCML1, SMC6, PLXNC1, TMED1, EIF3D, GSK3A, RAD50, CTPS1, PARP4, CBR1, AKAP8, CEP97, DEGS1, EIF2S2, HSP90B1, CPNE1, WDR1, UBXN6, RALY, SHMT2, CLASP2, YWHAB, PRSS12, PITPNA, OSBPL8, SLC16A1, NUCKS1, OXR1, ABHD14B, STAT1, SFSWAP, DDR2, PLXNB2, PGM3, TGFB1, NCDN, MAD1L1, TUFM, TMED5, UBA7, MARVELD2, PRPF8, PIN4, SCO1, ABHD10, PSMC1, TK2, MAPK1, FST
Column: jciinsight-8-167566-s086.xlsx-M_P_shift-mRNAs_that_were_shifted_from_Monosome_to_Polysome_p_0_05_X_1_n_1126
Caption: Supplemental data set 4

Paper: PMC10132153 (part 2 of 5)
